Paper: PMC10719111
Gene lists read by software from the paper's tables and supplementary files (Rummagene). Names were converted to human gene symbols, whatever the organism studied; row order is not kept.

Column: 41586_2023_6818_MOESM11_ESM.xlsx-Neuropeptides_and_NP_receptors-Neuropeptide
Caption: genes that produce at least one NP with a known downstream GPCR (Supplementary Table **8**)  List of neuropeptides used in Figure 3, along with their cognate receptors
Genes (64): ADCYAP1 AGRP AGT APELA APLN AVP CALCA CALCB CARTPT CCK CRH EDN1 EDN2 EDN3 GAL GALP GAST GHRH GHRL GIP GNRH1 GRP HCRT IAPP IGF1 IGF2 INS KNG1 LEP MLN NMS NMU NPB NPFF NPPA NPPB NPPC NPS NPVF NPW NPY NTS OXT PDYN PENK PMCH PNOC POMC PRL PRLH PTHLH PYY RLN1 RLN2 RLN3 SCT SST TAC1 TRH UCN UCN2 UCN3 UTS2 VIP

Column: 41586_2023_6818_MOESM11_ESM.xlsx-Neuropeptides_and_NP_receptors-Neuropeptide_receptor
Caption: genes that produce at least one NP with a known downstream GPCR (Supplementary Table **8**)  List of neuropeptides used in Figure 3, along with their cognate receptors
Genes (28): ADCYAP1R1 APLNR CALCR CALCRL CCKBR CRHR2 EDNRB GHRHR GHSR GIPR GPR160 GRPR INSR LEPR MLNR NPR1 NPR2 NPSR1 OPRK1 OPRL1 OXTR PRLHR PRLR PTH1R SCTR TACR3 TRHR UTS2R
